Paper: PMC9989165
Source: Rummagene, which extracts columns of genes from supplementary tables. Genes are given as human symbols even where the study used another organism, and not in the table's order.

Column: Table_4.docx-0-Unnamed_0
Caption: and miRanda were utilized. Among the seven overlapping potential targets in all databases ( **Table S4**)  Click here for additional data file
Genes (7): NAA15, WIF1, DEPTOR, RECK, ADAMTS5, HIPK1, ARNT2
